Paper: PMC6284769
Gene lists read by software from the paper's tables and supplementary files (Rummagene). Names were converted to human gene symbols, whatever the organism studied; row order is not kept.

Column: ad-9-6-1043.nxml--Gene_Symbol
Caption: the most downregulated gene periostin (POSTN) and the most upregulated gene homeobox B7 (HOXB7) (**Table 2**)  List of 54 differentially expressed gene candidates in ARCL2B patients’ primary skin fibroblastsGenes downregulated in patientsPOSTNMMP1PTGS2EFEMP1IGFBP3JAG1MYO1DELNC1SDCNCYP1B1PTX3STK32BC1RFBLN2ADAM12SPOCK1CEBPDCOL3A1ADAMTS5LGR4ARL4CACKR4EMILIN2JUNBNREPNNMTALPK2LMCD1NPR3VEGFATHBS2Genes upregulated in patientsHOXB7STMN2TRHDESPP1EPDR1LBHQPRTCRIP2CRIP1MEIS1PRLRCBR3PMAIP1PTNATF5CSPG4SH2D5AMIGO2CNIH3HIST1H4HANKRD30BLADGRE5
Genes (54): ACKR4, ADAM12, ADAMTS5, ADGRE5, ALPK2, AMIGO2, ANKRD30BL, ARL4C, ATF5, C1R, C1S, CBR3, CEBPD, CNIH3, COL3A1, CRIP1, CRIP2, CSPG4, CYP1B1, DCN, EFEMP1, ELN, EMILIN2, EPDR1, FBLN2, H4C8, HOXB7, IGFBP3, JAG1, JUNB, LBH, LGR4, LMCD1, MEIS1, MMP1, MYO1D, NNMT, NPR3, NREP, PMAIP1, POSTN, PRLR, PTGS2, PTN, PTX3, QPRT, SH2D5, SPOCK1, SPP1, STK32B, STMN2, THBS2, TRHDE, VEGFA
